Source: Rummagene, which extracts columns of genes from supplementary tables. Genes are given as human symbols even where the study used another organism, and not in the table's order.

Genes (83): A1CF, ACE, ACOD1, ACSS3, ADAM2, ADAMDEC1, ADAMTS17, ANKRD30A, BEST3, BFSP1, BLTP1, BRAF, CHD3, CPNE4, CRISP2, CSMD1, CSMD3, CTSE, DHRS9, DISP2, DNAH17, DNAH5, DOCK1, DSG4, EIF4H, EVI5L, FCER1A, FCRL6, FFAR1, FMOD, HOXA2, HSPA1L, IL22RA1, IL36B, ISG15, IYD, KHDRBS3, KIAA1614, KL, LTAP1, MICALL2, MROH2B, MTNR1A, MUC17, MYH7B, MYOCD, MYT1L, NDST4, OR1L3, OR2F1, OR2T10, OSR2, PDGFC, PDHA2, PI16, PKHD1L1, PRSS21, PTPRQ, PTPRT, RBM47, RCC2, RDM1, RGS7, RSPH6A, RYR2, SLCO1B3, SLIT2, SNAP47, SNCAIP, SPACDR, ST18, STRAP, TEX44, THPO, TMEM63C, TMEM94, TMPRSS4, TRPS1, TTN, UNC5D, VKORC1, XIRP2, ZAN
Column: 41525_2017_30_MOESM3_ESM.xlsx-Sheet1-Unnamed_4
Caption: After filtering candidate somatic mutations to control false positive rate (SOM), we detected 9**1**  Supplementary Table 1

Genes (103): ACLY, ADAMTS20, ALDH4A1, AP2M1, ASAH2, ATP1A3, ATP8A2, BEND4, C1QB, C1orf167, CACNA1C, CCDC141, CD81, CDC20B, CDH4, CHAMP1, CIITA, CLMP, CMYA5, CNKSR1, CPD, CYB5R4, CYTIP, DIDO1, DLGAP2, DSCAML1, ERC2, ESPNL, EVI5, FCRL5, FLT1, GASK1A, GDA, GLP2R, GOT1L1, GRIK3, H2AC17, HECW2, HOPX, HTR3B, HTR6, IFT56, INAVA, INO80, ITIH4, ITPR1, LAMC2, MLC1, MROH2B, MTARC1, MUC16, MYH2, NDUFS2, NEBL, NISCH, NOTCH4, NRXN1, NUGGC, ODAD1, OR2Z1, OR7D2, PAK6, PCARE, PCDHA1, PIK3C2A, PKDCC, PLCH1, PLEKHG4B, POLE, POM121L2, PPARGC1A, PRMT3, PTPRD, PXT1, RHAG, RIMBP2, RIN3, RNF146, RPTOR, SCN10A, SERPING1, SLC18A1, SLC27A6, SLC60A1, SLC9A1, SLIT2, TNXB, TOGARAM1, TRIM61, TRPC6, TSHZ2, TTC6, TTN, UGT2A1, UMOD, VN1R2, VWDE, WFS1, WWC2, YME1L1, ZC3H11D, ZNF335, ZSWIM6
Column: 41525_2017_30_MOESM5_ESM.xlsx-Sheet1-Unnamed_4
Caption: not been detected in pre-treatment time point 1, with VAFs ranging between 5 and 2**3**  Supplementary Table 3

Paper: PMC5654504
